Source: Rummagene, which extracts columns of genes from supplementary tables. Genes are given as human symbols even where the study used another organism, and not in the table's order.

Genes (593): CIMIP2A, CMKLR2, CYRIA, DPP4, DPP7, DPT, DPY19L1, DPYD, DPYSL5, DRAXIN, DRC7, DRICH1, DSC1, DSCC1, DSN1, DTD1, DTL, DTNB, DTX1, DTX4, DTYMK, DUS1L, DUS4L, DUSP12, DUSP14, DUSP15, DUSP2, DUSP23, DUSP5, DUSP6, DUT, DVL3, DYNC2LI1, DYNLT1, DYSF, DYTN, E2F1, E2F3, E2F5, E2F7, EAF2, EBF1, EBF2, EBI3, ECE1, ECE2, ECSCR, ECT2, EDA2R, EDAR, EDARADD, EDN1, EDRF1, EEIG1, EFCAB13, EFEMP1, EFEMP2, EFNA1, EFNA4, EFNA5, EFNB1, EGFL6, EGFL7, EGFR, EGLN3, EGR2, EGR3, EID1, EIF1, EIF1B, EIF2AK2, EIF2S2, EIF3H, EIF3L, EIF4A1, ELANE, ELAVL2, ELF1, ELFN2, ELK3, ELMO1, ELMO2, ELN, ELOA2, ELOB, ELOC, ELOVL7, ELP2, ELP3, EMCN, EME1, EME2, EMID1, EMP1, EMP3, EN1, EN2, ENC1, ENG, ENGASE, ENKD1, ENO2, ENPP1, ENPP3, ENTPD1, ENTPD6, ENTREP2, ENTREP3, ENY2, EOMES, EPB41, EPDR1, EPHA1, EPHA8, EPHB2, EPHB3, EPHB4, EPHB6, EPHX4, EPN2, EPOP, EPOR, EPS8, EPYC, EQTN, ERBB2, ERBB3, ERC2, ERCC6L, ERG, ERI1, ERICH5, ERP27, ESAM, ESCO2, ESM1, ESRRA, ETS1, ETV1, ETV3, ETV4, EVI2A, EVI2B, EVI5, EWSR1, EXO1, EXO5, EXOC2, EXOC6, EXOSC5, EXOSC6, EXOSC7, EXOSC8, EXOSC9, EXT2, EYA2, EYS, EZH2, EZR, F11R, F12, F13A1, F2RL2, F2RL3, F3, F8, F8A1, FAAP24, FABP1, FABP3, FABP4, FABP5, FABP6, FADD, FADS1, FAM110B, FAM111B, FAM117B, FAM124B, FAM133A, FAM135B, FAM170A, FAM171A2, FAM174B, FAM178B, FAM184B, FAM186B, FAM222A, FAM234B, FAM24B, FAM3B, FAM3C, FAM43A, FAM47C, FAM50A, FAM78B, FAM90A1, FAM9C, FANCA, FANCB, FANCD2, FANCE, FANCG, FANCI, FAP, FARP1, FASLG, FASN, FATE1, FBLL1, FBLN1, FBLN5, FBN1, FBN2, FBN3, FBXL16, FBXL17, FBXL20, FBXL6, FBXL8, FBXO17, FBXO27, FBXO30, FBXO41, FBXO43, FBXO47, FBXO5, FBXW9, FCAR, FCER1A, FCER1G, FCER2, FCGR1A, FCGR2A, FCGR2B, FCGR3A, FCGR3B, FCMR, FCN1, FCRL1, FCRL2, FCRL3, FCRL4, FCRL5, FCRL6, FCRLA, FCRLB, FCSK, FDFT1, FDPS, FDX1, FEN1, FERMT1, FES, FEV, FEZ1, FFAR2, FGD4, FGD5, FGF12, FGF17, FGF18, FGF3, FGF7, FGF9, FGFBP2, FGFR4, FGGY, FGL2, FGR, FHL2, FIBIN, FIGN, FITM2, FKBP1B, FKBP4, FKBP6, FLAD1, FLI1, FLT3LG, FLT4, FLVCR2, FN1, FNIP2, FOLH1, FOSB, FOSL1, FOXA1, FOXD1, FOXD4, FOXD4L1, FOXD4L4, FOXD4L5, FOXD4L6, FOXE3, FOXG1, FOXH1, FOXI1, FOXI2, FOXI3, FOXJ1, FOXM1, FOXN4, FOXP1, FOXP3, FOXRED2, FPGS, FPR1, FPR2, FPR3, FRAT2, FRK, FRMD3, FRMD4A, FRMD8, FRMPD2, FRMPD4, FRY, FSCN1, FSD1, FSIP1, FSTL1, FSTL5, FTL, FTSJ3, FUCA1, FURIN, FUT1, FUT4, FUT5, FUT8, FUT9, FXYD3, FXYD6, FYB1, FYN, FZD2, FZD3, FZD4, FZD6, FZD8, FZR1, G0S2, G6PD, GAB3, GABARAP, GABPB1, GABRA3, GABRB2, GABRD, GABRG3, GABRQ, GABRR1, GAD1, GADD45A, GADD45GIP1, GAGE12J, GAGE2A, GAL3ST1, GAL3ST4, GALC, GALNT11, GALNT14, GALNT16, GALNT17, GALNTL6, GALR1, GALR3, GAPDH, GARIN1A, GARIN2, GARIN5A, GARIN5B, GAS2L3, GASK1B, GATA2, GATA3, GATD1, GATM, GBA1, GBP2, GBP3, GBX2, GCK, GCNT1, GCSH, GDA, GDAP1, GDE1, GDF1, GDF15, GDF6, GDF9, GDPD1, GDPD4, GDPD5, GEMIN2, GEMIN6, GFI1, GFM1, GFOD1, GFOD2, GFPT2, GFRA1, GFRA3, GGCT, GGH, GGT1, GGT5, GIMAP1-GIMAP5, GIMAP5, GINS1, GINS2, GINS4, GIPR, GJA3, GJB1, GJB4, GJB7, GJD2, GK, GLB1L3, GLDC, GLDN, GLIPR1, GLOD4, GLP1R, GLRB, GLS2, GLT8D2, GLUD1, GLUL, GLYATL2, GM2A, GMDS, GMNN, GMPS, GNAI1, GNAS, GNAT1, GNG11, GNG7, GNLY, GOLGA6L1, GOLGA7B, GOLGA8A, GOLGA8B, GOLM1, GOLT1B, GPAA1, GPAT4, GPATCH2, GPBP1, GPC1, GPC2, GPC3, GPC4, GPHRB, GPI, GPM6B, GPNMB, GPR137C, GPR139, GPR143, GPR146, GPR15, GPR152, GPR153, GPR171, GPR174, GPR179, GPR18, GPR183, GPR19, GPR25, GPR26, GPR27, GPR4, GPR45, GPR61, GPR65, GPRC5B, GPRIN1, GPSM1, GPT2, GPX2, GRAP2, GRB10, GRB2, GRB7, GREM1, GREM2, GRID2, GRIN2B, GRIN2D, GRIN3A, GRINA, GRK7, GRM1, GRM2, GRM5, GRM8, GRPR, GSG1, GSS, GSTA4, GSTCD, GTF2F2, GTF3A, GTF3C5, GTSE1, GTSF1, GUCA1A, GUCY2D, GUSB, GYPE, GZMA, GZMB, GZMH, GZMK, GZMM, H1-2, H1-3, H1-5, H2AB1, H2AC11, H2AC14, H2AC16, H2AC17, H2AC7, H2AC8, H2AX, H2BC11, H2BC13, H2BC15, H2BC17, H2BC3, H2BC9, H2BW2, H3-3A, H3C1, H3C10, H3C7, HADHA, HAGHL, HAL, HAPLN3, HASPIN, HAUS3, HAUS6, HAUS8, HAVCR1, HAVCR2, HBEGF, HCAR1, HCFC1R1, HCK, HCLS1, HCN2, HCN3, HCN4, HDC, HEATR4, HEATR6, HECW2, HELLS, HENMT1, HEPACAM2, HEPHL1, HERC5, HERC6, HES1, HES4, HES6, HES7, HESX1, HGH1, HHEX, HHIP, HHIPL2, HIBCH, HIC1, HIC2, HIGD1A, HIGD2A, HIGD2B, HILPDA, MACROH2A1, MACROH2A2, RUMY1, RUMY2, RUMY4, TIMCC
Column: 12957_2024_3588_MOESM1_ESM.xlsx-Sheet1-HIST1H3J

Genes (597): CASP5, CASP8, CASQ1, CAT, CATSPERG, CAV1, CAVIN2, CBARP, CBLB, CBLN1, CBX2, CBX3, CBX6, CBX8, CC2D2B, CCDC102B, CCDC117, CCDC134, CCDC146, CCDC154, CCDC167, CCDC177, CCDC18, CCDC183, CCDC28B, CCDC34, CCDC57, CCDC74A, CCDC77, CCDC80, CCDC88A, CCDC91, CCKBR, CCL1, CCL13, CCL14, CCL17, CCL18, CCL19, CCL2, CCL20, CCL21, CCL22, CCL23, CCL26, CCL3L1, CCL4, CCL4L2, CCL5, CCL7, CCL8, CCN2, CCN4, CCNA1, CCNA2, CCNB1, CCNB2, CCNB3, CCND1, CCND2, CCNE1, CCNE2, CCNF, CCNI2, CCNO, CCR1, CCR10, CCR2, CCR3, CCR5, CCR6, CCR7, CCR9, CCT2, CCT3, CCT5, CCT6A, CCT6B, CCZ1B, CD101, CD109, CD14, CD151, CD160, CD163, CD180, CD19, CD1A, CD1B, CD1C, CD1D, CD1E, CD2, CD200, CD207, CD209, CD22, CD226, CD244, CD247, CD248, CD27, CD274, CD28, CD2BP2, CD300A, CD300E, CD300LB, CD300LF, CD302, CD320, CD33, CD34, CD36, CD37, CD38, CD3D, CD3E, CD3G, CD4, CD40, CD40LG, CD47, CD48, CD5, CD52, CD53, CD55, CD58, CD59, CD6, CD63, CD68, CD69, CD7, CD70, CD72, CD74, CD79A, CD79B, CD80, CD84, CD86, CD8A, CD8B, CD9, CD93, CD96, CDA, CDC14A, CDC20, CDC20B, CDC25A, CDC25B, CDC25C, CDC45, CDC5L, CDC6, CDC7, CDCA2, CDCA3, CDCA4, CDCA5, CDCA7, CDCA8, CDH1, CDH12, CDH19, CDH2, CDH24, CDH4, CDH5, CDH7, CDH8, CDHR1, CDIP1, CDK1, CDK10, CDK12, CDK16, CDK18, CDK2, CDK5, CDK5R1, CDK5RAP2, CDK5RAP3, CDK6, CDKAL1, CDKN2A, CDKN2AIP, CDKN3, CDT1, CEACAM19, CEACAM3, CEACAM6, CEACAM8, CEL, CELF3, CELF4, CELF5, CELSR3, CEMIP, CEMP1, CENPA, CENPE, CENPF, CENPH, CENPI, CENPK, CENPL, CENPM, CENPN, CENPO, CENPW, CEP131, CEP152, CEP55, CEP57, CEP68, CEP72, CEP78, CERS1, CERS4, CERS6, CETN3, CFHR3, CFL1, CFLAR, CFP, CFTR, CGB5, CH25H, CHAD, CHAF1A, CHAF1B, CHD1L, CHD5, CHEK1, CHEK2, CHI3L1, CHI3L2, CHIT1, CHL1, CHML, CHRM3, CHRM5, CHRNA5, CHRNB2, CHRNB4, CHST15, CHST2, CHST7, CHTF18, CIAO3, CIP2A, CIPC, CIT, CITED4, CKAP2, CKAP2L, CKAP4, CKAP5, CKS1B, CKS2, CLC, CLCN5, CLCN7, CLCNKB, CLDN11, CLDN20, CLDN25, CLDN5, CLDN9, CLEC10A, CLEC14A, CLEC16A, CLEC17A, CLEC1A, CLEC2B, CLEC2D, CLEC2L, CLEC4A, CLEC4C, CLEC5A, CLEC7A, CLEC9A, CLIC2, CLIC6, CLK4, CLN6, CLN8, CLNK, CLNS1A, CLPSL1, CLPSL2, CLPTM1L, CLSPN, CLTB, CLTC, CMA1, CMKLR1, CMTM1, CMTM2, CNGB1, CNGB3, CNIH2, CNN1, CNPY3, CNPY4, CNR1, CNR2, CNTN3, CNTNAP2, CNTNAP4, CNTNAP5, COA6, COCH, COL11A2, COL12A1, COL14A1, COL1A1, COL1A2, COL23A1, COL26A1, COL2A1, COL3A1, COL4A1, COL4A4, COL5A2, COL5A3, COL6A1, COL6A2, COL6A3, COL8A2, COL9A1, COL9A2, COLEC12, COLQ, COMMD4, COMMD5, COPE, COPZ2, COQ9, CORO1A, CORO7, CORT, COTL1, COX6A1, COX6B1, COX7B, COX7B2, COX7C, CPA3, CPD, CPE, CPEB2, CPLX1, CPLX2, CPM, CPNE1, CPNE2, CPNE5, CPNE7, CPNE9, CPSF1, CPSF4L, CPT1B, CPVL, CPXM1, CPXM2, CR2, CRACR2B, CREB1, CREB3L1, CREB3L4, CREB5, CREBZF, CREG2, CREM, CRH, CRHR2, CRIP2, CRIP3, CRISP3, CRISPLD1, CRISPLD2, CRPPA, CRTAM, CRTC2, CRTC3, CRX, CRY2, CRYAB, CRYBA4, CRYBB1, CRYGN, CSAG1, CSAG2, CSAG3, CSE1L, CSF1, CSF1R, CSF2, CSF2RA, CSF3R, CSMD2, CSMD3, CSNK2A1, CSPG4, CSRP1, CSRP2, CST1, CST7, CSTA, CSTL1, CTAG1B, CTAG2, CTBS, CTCFL, CTLA4, CTNNA2, CTNND2, CTNS, CTPS2, CTRL, CTSE, CTSG, CTSK, CTSV, CTSW, CTSZ, CTTN, CTTNBP2, CTU1, CUZD1, CWF19L1, CXCL1, CXCL10, CXCL11, CXCL12, CXCL13, CXCL14, CXCL16, CXCL3, CXCL5, CXCL9, CXCR1, CXCR2, CXCR3, CXCR5, CXCR6, CYB5B, CYBB, CYBRD1, CYLD, CYP11A1, CYP1B1, CYP26C1, CYP27A1, CYP27B1, CYP27C1, CYP2S1, CYP2W1, CYP4F2, CYP4F3, CYP4Z1, CYREN, CYSLTR2, CYTH1, DAB1, DAB2, DAB2IP, DACH1, DAGLB, DAP3, DAPK1, DAPK2, DAPP1, DARS1, DAXX, DAZAP2, DBF4, DBNDD1, DBX1, DCAF10, DCAF13, DCAF15, DCAF4L1, DCAF4L2, DCAF8L2, DCLK2, DCLK3, DCN, DCST1, DCST2, DCSTAMP, DCUN1D5, DDIAS, DDIT3, DDR1, DDX11, DDX17, DDX39A, DDX3X, DDX3Y, DDX4, DDX41, DDX49, DDX53, DDX60, DEDD, DEFA4, DEGS2, DENND1B, DENND1C, DENND5B, DEPDC1, DEPDC1B, DEPDC5, DEPP1, DGAT2, DGCR6, DGKA, DGKH, DGKI, DGKZ, DGLUCY, DHFR, DHRS11, DHRS7, DHX34, DHX58, DIAPH3, DIPK1B, DIPK2B, DIRAS1, DIRAS2, DISC1, DISP3, DLC1, DLEU7, DLGAP3, DLGAP5, DLK1, DLL4, DLX2, DLX4, DLX5, DLX6, DMBX1, DMC1, DMRT1, DMRT2, DMRTA2, DMRTC2, DMTN, DNA2, DNAAF3, DNAH11, DNAH14, DNAH17, DNAH2, DNAJB1, DNAJB13, DNAJC10, DNAJC12, DNAJC4, DNAJC9, DNASE1, DNASE1L2, DNASE2B, DND1, DNM1, DNMT1, DNMT3A, DNMT3B, DNTTIP1, DOC2A, DOC2B, DOCK10, DOCK2, DOCK5, DOCK6, DOCK9, DOK5, DONSON, DPCD, DPEP2, DPF1, DPM1, DPM3, EOLA1, IFT38, ODAD3, POU2AF3, RIGI, ZNG1F
Column: 12957_2024_3588_MOESM1_ESM.xlsx-Sheet1-DPP10

Genes (455): A4GNT, AARD, ABCA13, ABCB4, ABCB5, ABCB9, ABCC1, ABCC11, ABCC4, ABCC5, ABCD1, ABCG2, ABHD11, ABHD16B, ABHD17A, ABHD2, ABHD3, ABHD5, ABI3BP, ABT1, ABTB1, ACACA, ACACB, ACAD8, ACADL, ACADM, ACAN, ACAP1, ACBD7, ACHE, ACKR2, ACOT9, ACP5, ACP6, ACRV1, ACSL1, ACSL3, ACSM1, ACSS3, ACTA2, ACTG1, ACTL10, ACTL6A, ACTL8, ACTN4, ACTR3, ACTR3B, ACVR1C, ACVRL1, ADAM12, ADAM15, ADAM21, ADAM23, ADAM28, ADAM33, ADAM7, ADAM8, ADAMDEC1, ADAMTS17, ADAMTS18, ADAMTS2, ADAMTS20, ADAMTS3, ADAMTSL1, ADAP2, ADAR, ADARB1, ADAT2, ADAT3, ADCK1, ADCK5, ADCY1, ADCY4, ADCY9, ADCYAP1, ADD2, ADGRB1, ADGRB2, ADGRE1, ADGRE2, ADGRE3, ADGRE5, ADGRF5, ADGRG1, ADGRG3, ADGRL4, ADIRF, ADORA1, ADRB2, ADRM1, AEN, AFAP1L1, AFAP1L2, AFF3, AGAP4, AGAP5, AGAP6, AGO2, AGPAT5, AHCYL1, AHCYL2, AHI1, AHNAK, AHR, AHSA1, AICDA, AIF1, AIFM2, AIM2, AK5, AKAP4, AKNA, AKR1B10, AKR1C1, AKR1C3, AKR1E2, AKT3, ALCAM, ALDH1A2, ALDH1B1, ALDH3A2, ALDH9A1, ALDOA, ALG11, ALG8, ALKBH3, ALKBH6, ALOX15, ALOX5, ALOX5AP, ALOXE3, ALPK3, ALPL, AMACR, AMDHD2, AMH, AMIGO3, AMOTL2, AMPD1, AMPD2, AMT, AMZ1, ANAPC11, ANAPC13, ANGEL1, ANGPT2, ANGPT4, ANGPTL2, ANK1, ANKFN1, ANKLE1, ANKRD10, ANKRD13D, ANKRD34B, ANKRD39, ANKRD55, ANKRD9, ANKS3, ANLN, ANO5, ANO7, ANO9, ANOS1, ANP32E, ANTXR1, ANXA4, ANXA5, AOC1, AOX1, AP1M1, AP1S1, AP2M1, AP2S1, AP3M2, AP3S1, APBA2, APBB2, APCDD1, APLN, APLP1, APLP2, APOBEC3A, APOBEC3G, APOC1, APOD, APOE, APOL3, APOL6, APOLD1, APOO, APP, AQP12A, AQP3, AQP9, ARFGEF3, ARHGAP10, ARHGAP11A, ARHGAP15, ARHGAP19, ARHGAP22, ARHGAP25, ARHGAP26, ARHGAP29, ARHGAP8, ARHGEF1, ARHGEF15, ARHGEF38, ARHGEF39, ARID3A, ARID4B, ARID5A, ARL1, ARL17A, ARL6, ARL9, ARMC12, ARMCX3, ARNT, ARRB1, ARSG, ARSH, ART5, ARX, ASAH2, ASB16, ASB2, ASB8, ASCL1, ASCL2, ASCL4, ASF1B, ASGR1, ASGR2, ASH2L, ASIC1, ASNS, ASPH, ASPHD1, ASPM, ASPRV1, ASPSCR1, ASRGL1, ATAD2, ATAD3B, ATAD5, ATF4, ATF7IP, ATG4D, ATG7, ATIC, ATL2, ATM, ATP10D, ATP13A1, ATP1A1, ATP1A3, ATP1B3, ATP5F1A, ATP5F1B, ATP5ME, ATP5MG, ATP6AP1, ATP6AP2, ATP6V0B, ATP6V0D2, ATP6V1A, ATP6V1B1, ATP6V1B2, ATP6V1C2, ATP6V1D, ATP6V1F, ATP6V1H, ATP7A, ATP8A2, ATP8B4, ATP9A, AUNIP, AURKA, AURKB, AVPR1B, AXIN2, AXL, AZU1, B2M, B3GALNT1, B3GAT1, B3GNT4, B4GALNT1, B4GALT3, B4GALT6, B4GALT7, BAALC, BACE2, BACH2, BAMBI, BANF1, BANK1, BARX1, BARX2, BASP1, BBC3, BBS12, BBS4, BCAP31, BCAT1, BCAT2, BCL11A, BCL11B, BCL2, BCL2A1, BCL2L1, BCL2L10, BCL2L12, BCL6, BCL6B, BCL7A, BEND4, BEND5, BEST1, BEX5, BFSP1, BHLHE40, BHLHE41, BIK, BIN2, BIRC2, BIRC3, BIRC5, BIRC7, BIVM, BLK, BLM, BLNK, BLOC1S3, BLVRB, BMAL1, BMI1, BMP2K, BMP6, BMPR1B, BMX, BOLA2, BOP1, BORA, BPGM, BPI, BPIFA2, BRAF, BRAP, BRCA1, BRCA2, BRDT, BRF2, BRINP1, BRINP2, BRIP1, BRIX1, BRME1, BRMS1, BRSK2, BSN, BSND, BST1, BST2, BTG3, BTLA, BTN2A2, BTN3A2, BTNL8, BUB1, BUB1B, BUB3, BZW2, C10orf62, C12orf75, C19orf25, C19orf53, C1GALT1C1, C1QA, C1QB, C1QC, C1QL1, C1QL4, C1QTNF12, C1QTNF3, C1QTNF6, C1R, C1S, C1orf159, C1orf162, C1orf54, C20orf204, C21orf58, C2CD4D, C3, C3AR1, C3orf18, C5AR1, C5AR2, C5orf34, C6orf15, C6orf52, C8orf76, C9orf50, CA12, CA4, CA8, CA9, CABLES2, CABP4, CABP7, CABYR, CACNA1B, CACNA1D, CACNG4, CACNG7, CACYBP, CADM1, CADPS, CALB2, CALCA, CALCB, CALD1, CALHM1, CALHM3, CALN1, CALR, CAMK2N2, CAMKK2, CAMKV, CAMLG, CAMP, CAPG, CAPN12, CAPN13, CAPN3, CAPZA1, CARD11, CARD19, CARD8, CARD9, CASD1, CASKIN1, CATSPERT, CHCT1, DCPH1, FIRRM, HROB, IL40, NOPCHAP1, PIERCE1, POU2AF2, SPACDR, SPMIP5, TOP6BL
Column: 12957_2024_3588_MOESM1_ESM.xlsx-Sheet1-CASP3

Paper: PMC11603896 (part 2 of 2)
